Source: Rummagene, which extracts columns of genes from supplementary tables. Genes are given as human symbols even where the study used another organism, and not in the table's order.

Genes (11): APOC1, BCAS3, CDH12, CSRNP1, EPS15, LIFR, NECTIN2, PCDH20, SEMA5A, TOMM40, XIRP1
Column: v1.xml-Table_1-Gene

Genes (5): ADA2, FREM2, HS3ST4, SLC35H1, TENM4
Column: v1.xml-Table_3-Gene

Genes (7): ANXA10, B3GAT1, BHLHE22, GFRA2, RIN2, RPS29, SPOCK3
Column: v1.xml-Table_4-Gene

Paper: PMC4513651
